Gene lists read by software from the paper's tables and supplementary files (Rummagene). Names were converted to human gene symbols, whatever the organism studied; row order is not kept.

Genes (11): ABI3, BIN1, TREM2, PLCG2, NCK2, ABCA7, AKAP9, NOTCH3, UNC5C, SORL1, CLU
Column: 13024_2021_505_MOESM1_ESM.docx-0-Gene
Caption: and ancestry for the variants identified in these studies are shown in Supplementary Table **1**  Additional file 1

Genes (47): CLDN17, FSIP2, TTC3, MYRF, CASP7, MAPT, EPHA1, ADAM17, DPP6, SEL1L, TCIRG1, AARD, ZNF655, CLSTN2, SYTL3, PRKCH, C2CD3, FNBP1L, NALCN, PIN1, SEZ6, APC, ADAM10, ASRGL1, CD55, VPS35, PINX1, SRCAP, CTSF, CSF1R, CD2AP, RTN3, PSD2, ERN1, RUFY1, KIF2A, VWA2, BACE2, ANXA5, CTNNA2, TYROBP, MARK4, LHX9, MT-ND2, CR1, FERMT2, ABCA1
Column: 13024_2021_Article_505.nxml--Gene_symbol
Caption: Other candidate genes are represented in Table **1**  Genes/loci harboring rare variants in AD that need independent replicationAARDABCA1ADAM10ADAM17ANXA5APCASRGL1BACE2C1orf173/ERICH3C15ORF41/CDIN1C2CD3CASP7CD2APCD55CLDN17CLSTN2CR1CSF1RCTNNA2CTSFDPP6EPHA1ERN1EXOC3L4/C14orf73FERMT2FNBP1LFSIP2IGHG3KIF2ALHX9LincRNA LINC00298LncRNA AC099552.4LncRNA RP11-433J8MAPTMARK4MYRFNALCNND2PIN1PINX1PRKCHPSD2RTN3RUFY1SEL1LSEZ6SLC24A4-RIN3SRCAPSYTL3TCIRG1tRNAGLNTTC3TYROBPVPS35VWA2ZNF655

Paper: PMC8744312
